Paper: PMC9722292
Source: Rummagene, which extracts columns of genes from supplementary tables. Genes are given as human symbols even where the study used another organism, and not in the table's order.

Column: ECAM2022-1994575.nxml--Name
Caption: and AR. These targets may be the key targets for SAHP in migraine therapy (**Table 3**)  Network topological parameters of key targetsPTGS2PIK3CAPIK3CBPIK3CDF2AR
Genes (6): AR, F2, PIK3CA, PIK3CB, PIK3CD, PTGS2
